Paper: PMC12754919
Gene lists read by software from the paper's tables and supplementary files (Rummagene). Names were converted to human gene symbols, whatever the organism studied; row order is not kept.

Column: 12967_2025_Article_7410.nxml-Table_1-Gene
Genes (13): CD274, CD86, CTLA4, ECE1, FPR1, IFNAR1, IFNGR2, IL10, P2RX7, PDCD1, TGFB1, TLR3, TLR4
